Paper: PMC5834268
Source: Rummagene, which extracts columns of genes from supplementary tables. Genes are given as human symbols even where the study used another organism, and not in the table's order.

Column: oncotarget-09-10847.nxml--Gene_name
Caption: in AD, and as another strategy to verify the data at protein level (Table **3**)  Altered prefrontal cortex proteins in Alzheimer’s disease identified by antibody microarrays observed in Alzheimer’s disease mass-spectrometry based proteomic studiesGene nameANXA7FTLDimethyl-LabelingiTRAQLabel freeLGALS3BPMBL2PRKCAPRKCG
Genes (39): ALPP AMBP ANXA7 AZGP1 BTK CALCA CD36 CHGA CSH1 DDIT3 EPHA1 EPHA6 FGFR2 FTL FURIN GATA4 GH1 HTR3B IL34 KLK7 KLK8 KRT4 LAG3 LAYN LGALS3BP MAPK8 MBL2 MICB NELL2 PRKCA PRKCB PRKCG SERPINA12 SERPINA4 SSTR2 TOPORS WFDC2 XIAP ZAP70

Column: oncotarget-09-10847.nxml--Unnamed_1
Genes (6): ANXA7 FTL LGALS3BP MBL2 PRKCA PRKCG
